Paper: PMC6307859
Source: Rummagene, which extracts columns of genes from supplementary tables. Genes are given as human symbols even where the study used another organism, and not in the table's order.

Column: elife-40167-fig4-data1.xlsx-Figure_4-figure_supplement_1I-Apoptosis_Genes
Caption: Data used in Figure 4A, Figure 4—figure supplement 1A,C,D,E,I and K
Genes (2027): AAMDC, AARS1, AATF, ABL1, ABL2, ABR, ACAA2, ACER2, ACIN1, ACKR3, ACTC1, ACTN1, ACTN2, ACTN3, ACTN4, ACVR1, ACVR1B, ACVR1C, ADA, ADAM15, ADAM17, ADAM8, ADAMTS20, ADAMTSL4, ADAR, ADARB1, ADCY10, ADCYAP1, ADIPOQ, ADM, ADNP, ADORA1, ADORA2A, ADRA1A, AEN, AGAP2, AGO4, AGT, AGTR2, AHI1, AHR, AIF1, AIFM1, AIFM2, AIFM3, AIM2, AIMP1, AIMP2, AIPL1, AKAP13, AKR1B1, AKR1C3, AKT1, AKT1S1, AKT2, AKTIP, ALB, ALDH1A2, ALDH1A3, ALK, ALKBH1, ALKBH7, ALOX12, ALOX15B, ALX3, ALX4, AMBRA1, AMIGO2, ANGPT1, ANGPT4, ANGPTL4, ANKLE2, ANKRD1, ANKRD13C, ANKRD2, ANO6, ANP32A, ANP32B, ANP32D, ANP32E, ANXA1, ANXA4, ANXA5, ANXA6, APAF1, APBB1, APBB2, APC, APEX1, APH1A, APH1B, API5, APIP, APLP1, APOE, APOH, APP, APPL1, AQP1, AR, ARAF, AREL1, ARF4, ARF6, ARG2, ARHGAP10, ARHGDIA, ARHGEF1, ARHGEF11, ARHGEF12, ARHGEF16, ARHGEF17, ARHGEF18, ARHGEF19, ARHGEF2, ARHGEF26, ARHGEF3, ARHGEF4, ARHGEF5, ARHGEF6, ARHGEF7, ARHGEF9, ARL6IP1, ARL6IP5, ARNT2, ARRB1, ARRB2, ASAH2, ASCL1, ASIC2, ASNS, ATAD3A, ATCAY, ATF2, ATF3, ATF4, ATF5, ATF6, ATG3, ATG4D, ATG5, ATG7, ATM, ATN1, ATOH1, ATP2A1, ATP5IF1, AURKA, AURKB, AVEN, AVP, AXIN1, AXL, AZU1, B4GALT1, BABAM2, BAD, BAG1, BAG3, BAG4, BAG5, BAG6, BAK1, BARD1, BARHL1, BAX, BBC3, BCAP29, BCAP31, BCAR1, BCL10, BCL11B, BCL2, BCL2A1, BCL2L1, BCL2L10, BCL2L11, BCL2L12, BCL2L13, BCL2L14, BCL2L15, BCL2L2, BCL3, BCL6, BCL7B, BCL7C, BCLAF1, BDKRB2, BDNF, BECN1, BEX2, BEX3, BFAR, BID, BIK, BIN1, BIRC2, BIRC3, BIRC5, BIRC6, BIRC7, BLCAP, BLID, BLOC1S2, BMF, BMP10, BMP15, BMP2, BMP3, BMP4, BMP5, BMP6, BMP7, BMP8A, BMP8B, BMPR1A, BMPR1B, BMPR2, BMX, BNIP1, BNIP2, BNIP3, BNIP3L, BNIPL, BOK, BRAF, BRAT1, BRCA1, BRCA2, BRMS1, BRSK2, BTC, BTG1, BTG2, BTK, BUB1, BUB1B, C19orf12, C1D, C1QBP, C3orf38, C5AR1, C6orf120, CAAP1, CADM1, CALR, CAMK1D, CAMK2A, CAMK2D, CAPN1, CAPN10, CAPN3, CAPNS1, CARD10, CARD11, CARD14, CARD16, CARD18, CARD6, CARD8, CARD9, CASP1, CASP10, CASP12, CASP14, CASP2, CASP3, CASP4, CASP5, CASP6, CASP7, CASP8, CASP8AP2, CASP9, CASR, CAST, CAT, CAV1, CBL, CBX4, CCAR1, CCAR2, CCK, CCL19, CCL2, CCL21, CCL3, CCL5, CCN1, CCN2, CCND2, CCR5, CCR7, CD14, CD2, CD24, CD248, CD27, CD274, CD28, CD38, CD3E, CD3G, CD40, CD40LG, CD44, CD5, CD5L, CD70, CD74, CDC34, CDC42, CDC73, CDCA7, CDIP1, CDK1, CDK11A, CDK11B, CDK19, CDK4, CDK5, CDK5R1, CDK5RAP3, CDKN1A, CDKN1B, CDKN2A, CDKN2D, CDSN, CEACAM5, CEBPB, CECR2, CELA2A, CFDP1, CFL1, CFLAR, CGB3, CGB7, CHAC1, CHD8, CHEK1, CHEK2, CHI3L1, CHIA, CHL1, CHM, CHMP3, CHST11, CIAPIN1, CIB1, CIDEA, CIDEB, CIDEC, CIT, CITED1, CITED2, CKAP2, CLC, CLCF1, CLDN7, CLEC5A, CLIP3, CLN3, CLPTM1L, CLSPN, CLU, CNR1, CNTF, CNTFR, COA8, COL18A1, COL2A1, COL4A3, COMP, COPS5, CORO1A, CPEB4, CRADD, CREB1, CREB3, CREB3L1, CREBBP, CRH, CRIP1, CRIPTO, CRLF1, CRYAA, CRYAB, CRYBA1, CSE1L, CSF1R, CSF2, CSNK2A1, CSNK2A2, CSRNP1, CSRNP2, CSRNP3, CST3, CSTA, CTH, CTLA4, CTNNA1, CTNNB1, CTNNBL1, CTSB, CTSC, CTSH, CTSL, CTSV, CTSZ, CTTN, CUL1, CUL2, CUL3, CUL4A, CUL5, CX3CL1, CX3CR1, CXCL12, CXCR2, CXCR3, CXCR4, CYCS, CYFIP2, CYLD, CYP1B1, CYP26B1, DAB2, DAB2IP, DAD1, DAP, DAP3, DAPK1, DAPK2, DAPK3, DAPL1, DAXX, DBH, DCC, DCPS, DCUN1D3, DDAH2, DDB1, DDIAS, DDIT3, DDIT4, DDR1, DDR2, DDRGK1, DDX20, DDX3X, DDX41, DDX42, DDX47, DDX5, DEDD, DEDD2, DELE1, DEPTOR, DFFA, DFFB, DHCR24, DHODH, DHRS2, DHX9, DIABLO, DICER1, DIDO1, DIO3, DIP2A, DKK1, DKKL1, DLC1, DLG5, DLL1, DLX1, DMPK, DNAAF10, DNAJA1, DNAJA3, DNAJB6, DNAJC10, DNAJC3, DNAJC5, DNASE1, DNASE1L3, DNASE2, DNASE2B, DNM1L, DNM2, DNMT3A, DOCK1, DOCK8, DPEP1, DPF1, DPF2, DRAM1, DRAM2, DRAXIN, DSC1, DSC2, DSC3, DSG1, DSG2, DSG3, DSG4, DSP, DSTYK, DUSP1, DUSP22, DUSP6, DUX4, DYNAP, DYNLL1, DYNLL2, DYRK2, DYRK3, E2F1, E2F2, E2F3, EAF2, EBAG9, ECSCR, ECT2, EDA2R, EDAR, EDN1, EDNRB, EEF1A2, EEF1E1, EEF2K, EFNA1, EFNA5, EGFR, EGLN2, EGLN3, EGR1, EGR3, EI24, EIF2AK2, EIF2AK3, EIF2B5, EIF2S1, EIF5A, ELL3, ELMO1, ELMO2, ELMO3, EMC4, EN1, EN2, ENDOG, ENG, ENO1, EP300, EPB41L3, EPHA1, EPHA10, EPHA2, EPHA3, EPHA4, EPHA5, EPHA6, EPHA7, EPHA8, EPHB1, EPHB2, EPHB3, EPHB4, EPHB6, EPO, ERBB2, ERBB3, ERBB4, ERC1, ERCC2, ERCC3, ERCC5, ERCC6, ERN1, ERN2, ERO1A, ERP29, ESPL1, ESR1, ETV6, EVA1A, EVI2B, EVPL, EYA1, EYA2, EYA3, EYA4, F2R, F3, FABP1, FADD, FAF1, FAIM, FAIM2, FAM162A, FAM32A, FAM3B, FANK1, FAP, FAS, FASLG, FASTK, FATE1, FBH1, FBXO10, FBXW7, FCER1G, FCMR, FEM1B, FFAR4, FGA, FGB, FGD1, FGD2, FGD3, FGD4, FGF10, FGF20, FGF21, FGF4, FGF8, FGFR1, FGFR2, FGFR3, FGFR4, FGG, FHIT, FHL2, FIGNL1, FIS1, FKBP8, FLCN, FLG, FLNA, FLT1, FLT3, FLT3LG, FLT4, FMN2, FNIP1, FNIP2, FNTA, FOSL1, FOXA1, FOXB1, FOXC1, FOXC2, FOXE3, FOXL2, FOXO1, FOXO3, FOXP1, FRS2, FRZB, FURIN, FXN, FXR1, FYN, FZD3, FZD5, FZD9, G0S2, G2E3, G6PD, GABARAP, GABRA5, GABRB2, GABRB3, GADD45A, GADD45B, GADD45G, GAL, GAPDH, GAS1, GAS2, GAS6, GATA1, GATA2, GATA3, GATA6, GCG, GCLC, GCLM, GDF1, GDF10, GDF11, GDF15, GDF2, GDF3, GDF5, GDF6, GDF7, GDF9, GDNF, GFRAL, GGCT, GHITM, GHRL, GHSR, GIMAP8, GJA1, GJB6, GLI2, GLI3, GLO1, GLRX2, GLS2, GML, GNA13, GNB1, GNGT1, GNRH1, GOLPH3, GPAM, GPER1, GPI, GPLD1, GPR65, GPRASP3, GPX1, GPX4, GRAMD4, GREM1, GRID2, GRIK2, GRIK5, GRIN1, GRIN2A, GRINA, GRK5, GRM4, GSDMA, GSDMB, GSDMC, GSDMD, GSDME, GSK3A, GSK3B, GSKIP, GSN, GSTP1, GULP1, GZMA, GZMB, GZMH, GZMK, GZMM, H1-0, HAND2, HAX1, HCAR2, HCK, HCLS1, HDAC1, HDAC2, HDAC3, HDAC4, HDAC6, HERPUD1, HEY2, HGF, HHIP, HIC1, HIF1A, HIF3A, HIGD1A, HIGD2A, HINT1, HINT2, HIP1, HIP1R, HIPK1, HIPK2, HIPK3, HK2, HMGA2, HMGB1, HMGB2, HMGCR, HMGN5, HMOX1, HNF1B, HNRNPK, HOXA5, HPGD, HPN, HRAS, HRG, HRK, HS1BP3, HSF1, HSH2D, HSP90AB1, HSP90B1, HSPA1A, HSPA1B, HSPA5, HSPA9, HSPB1, HSPB6, HSPD1, HSPE1, HSPH1, HTATIP2, HTR2B, HTRA2, HTT, HYAL2, HYOU1, HYPK, IAPP, ICAM1, ID1, ID3, IDO1, IER3, IER3IP1, IFI16, IFI27, IFI27L1, IFI27L2, IFI6, IFIT2, IFIT3, IFNA2, IFNB1, IFNG, IFT57, IGBP1, IGF1, IGF1R, IGF2, IGF2R, IGFBP3, IHH, IKBKB, IKBKE, IKBKG, IKZF3, IL10, IL11, IL12A, IL12B, IL13, IL17A, IL19, IL1A, IL1B, IL2, IL20RA, IL24, IL2RA, IL2RB, IL31RA, IL33, IL4, IL6, IL6R, IL6ST, IL7, ILK, INCA1, ING2, ING3, ING4, ING5, INHA, INHBA, INHBB, INHBC, INHBE, INPP5D, INS, INS-IGF2, INSR, INSRR, IP6K2, IRAK1, IRF1, IRF3, IRF5, IRF7, IRS2, ISL1, ITCH, ITGA1, ITGA5, ITGA6, ITGAV, ITGB1, ITGB2, ITGB3BP, ITM2C, ITPKB, ITPR1, ITSN1, IVL, IVNS1ABP, JADE1, JAG2, JAK2, JAK3, JMY, JTB, JUN, JUP, KALRN, KANK2, KAZN, KCNB1, KCNIP3, KCNMA1, KDELR1, KDM1A, KDM2B, KDR, KIF14, KIF1B, KIFAP3, KIT, KITLG, KLF11, KLF4, KLHL20, KLK12, KLK13, KLK14, KLK5, KLK8, KLLN, KMT2A, KNG1, KPNA1, KPNB1, KRAS, KRCC1, KREMEN1, KRIT1, KRT1, KRT10, KRT12, KRT13, KRT14, KRT15, KRT16, KRT17, KRT18, KRT19, KRT2, KRT20, KRT23, KRT24, KRT25, KRT26, KRT27, KRT28, KRT3, KRT31, KRT32, KRT33A, KRT33B, KRT34, KRT35, KRT36, KRT37, KRT38, KRT39, KRT4, KRT40, KRT5, KRT6A, KRT6B, KRT6C, KRT7, KRT71, KRT72, KRT73, KRT74, KRT75, KRT76, KRT77, KRT78, KRT79, KRT8, KRT80, KRT81, KRT82, KRT83, KRT84, KRT85, KRT86, KRT9, LACRT, LALBA, LAMP1, LAMP3, LAMTOR5, LATS1, LATS2, LCE1A, LCE3D, LCK, LCMT1, LCN2, LDHA, LEF1, LEFTY1, LEFTY2, LEP, LGALS1, LGALS12, LGALS13, LGALS14, LGALS16, LGALS3, LGALS7, LGALS9, LGMN, LHX3, LHX4, LIG4, LILRB1, LIMS2, LIPK, LIPM, LIPN, LMNA, LMTK2, LPAR1, LRP1, LRP5, LRP6, LRRK2, LTA, LTBR, LTF, LTK, LY86, LY96, LYN, MAD2L1, MADD, MAEA, MAEL, MAG, MAGEA3, MAGED1, MAGEH1, MAGI3, MAL, MALT1, MAP1S, MAP2K1, MAP2K2, MAP2K3, MAP2K4, MAP2K5, MAP2K6, MAP2K7, MAP3K1, MAP3K10, MAP3K11, MAP3K12, MAP3K14, MAP3K19, MAP3K2, MAP3K20, MAP3K21, MAP3K3, MAP3K4, MAP3K5, MAP3K7, MAP3K8, MAP3K9, MAP4K1, MAP4K2, MAP4K3, MAP4K4, MAP4K5, MAPK1, MAPK14, MAPK3, MAPK7, MAPK8, MAPK8IP1, MAPK9, MAPT, MARK4, MAX, MCF2, MCF2L, MCL1, MCM2, MDK, MDM2, MDM4, MECOM, MECP2, MED1, MEF2A, MEF2C, MEF2D, MEGF10, MEIS3, MELK, MERTK, MET, METTL21C, MFF, MFN2, MGMT, MICAL1, MIEN1, MIF, MINDY3, MINK1, MKNK2, MLH1, MLKL, MLLT11, MMP9, MNAT1, MNDA, MNT, MOAP1, MPO, MPV17L, MPZ, MRE11, MRPL41, MRPS30, MSH2, MSH6, MST1R, MSTN, MSX1, MSX2, MT3, MTCH1, MTCH2, MTDH, MTFP1, MTOR, MUC1, MUL1, MUSK, MX1, MYB, MYBBP1A, MYBL2, MYC, MYD88, MYDGF, MYO18A, MYOCD, MZB1, NAA15, NAA16, NAA35, NAA38, NACC2, NAE1, NAIF1, NAIP, NANOS3, NAT8, NBN, NCF1, NCK1, NCK2, NCKAP1, NCKAP1L, NCOA1, NCSTN, NDNF, NDRG1, NDUFA13, NDUFS1, NDUFS3, NEFL, NEK1, NEK4, NEK6, NET1, NEURL1, NEUROD1, NF1, NF2, NFATC4, NFE2L2, NFKB1, NFKBIA, NFKBID, NGB, NGEF, NGF, NGFR, NHERF1, NIBAN2, NISCH, NKX2-5, NKX2-6, NKX3-1, NKX3-2, NLE1, NLRC4, NLRP1, NLRP12, NLRP2, NLRP2B, NLRP3, NLRP9, NME1, NME2, NME3, NME4, NME5, NME6, NMT1, NOA1, NOC2L, NOD1, NOD2, NODAL, NOG, NOL3, NONO, NOP53, NOS1AP, NOS3, NOTCH1, NOTCH2, NOX1, NOX4, NOX5, NPM1, NPY5R, NQO1, NR1H4, NR2E1, NR3C1, NR4A2, NR4A3, NRBP2, NRK, NRP1, NSG1, NSMAF, NSMF, NTF3, NTF4, NTN1, NTRK1, NTRK2, NTRK3, NTSR1, NUAK2, NUDT2, NUGGC, NUP62, NUPR1, OBSCN, OGG1, OGT, OLFM4, OMA1, OPA1, OSGIN1, OSR1, OXR1, OXSR1, P2RX1, P2RX4, P2RX7, P4HB, PA2G4, PACS2, PAEP, PAFAH2, PAK1, PAK2, PAK3, PAK4, PAK5, PAK6, PALB2, PANO1, PARK7, PARP1, PARP2, PAWR, PAX2, PAX3, PAX4, PAX7, PAX8, PCGF2, PCID2, PCSK6, PCSK9, PDCD1, PDCD10, PDCD2, PDCD4, PDCD5, PDCD6, PDCD6IP, PDCD7, PDCL3, PDE1A, PDE1B, PDE3A, PDGFRA, PDGFRB, PDIA2, PDIA3, PDILT, PDK1, PDK2, PDK4, PDPK1, PDPN, PDX1, PEA15, PEG10, PEG3, PELI3, PERP, PF4, PGAM5, PGAP2, PHB1, PHB2, PHIP, PHLDA1, PHLDA2, PHLDA3, PHLPP1, PI3, PIAS1, PIAS4, PIDD1, PIGT, PIH1D1, PIK3CA, PIK3CB, PIK3CD, PIK3CG, PIK3R1, PIM1, PIM2, PIM3, PIN1, PINK1, PIP, PITX3, PKHD1, PKM, PKN1, PKN2, PKP1, PKP2, PKP3, PKP4, PLA2G6, PLAC8, PLAG1, PLAGL1, PLAGL2, PLAUR, PLCG2, PLEKHF1, PLEKHG2, PLEKHG5, PLK1, PLK2, PLK3, PLK5, PLSCR1, PLSCR3, PMAIP1, PML, PNMA1, PNMA2, PNMA3, PNMA5, POLB, POLR2G, POR, POU3F3, POU3F4, POU4F1, POU4F2, POU4F3, PPARD, PPARG, PPARGC1A, PPID, PPIF, PPL, PPM1F, PPP1CA, PPP1R13B, PPP1R13L, PPP1R15A, PPP2CA, PPP2CB, PPP2R1A, PPP2R1B, PPP2R2B, PPP3CC, PPP3R1, PPT1, PRAME, PRAMEF1, PRAMEF10, PRAMEF11, PRAMEF12, PRAMEF13, PRAMEF14, PRAMEF15, PRAMEF17, PRAMEF18, PRAMEF19, PRAMEF2, PRAMEF20, PRAMEF22, PRAMEF25, PRAMEF27, PRAMEF33, PRAMEF4, PRAMEF5, PRAMEF6, PRAMEF7, PRAMEF8, PRDX2, PRDX3, PRDX5, PRELID1, PREX1, PRF1, PRKAA1, PRKAA2, PRKCA, PRKCB, PRKCD, PRKCE, PRKCG, PRKCH, PRKCI, PRKCQ, PRKCZ, PRKD1, PRKDC, PRKN, PRKRA, PRLR, PRMT2, PRNP, PROC, PRODH, PROK2, PROKR1, PROP1, PRSS8, PRUNE2, PSEN1, PSEN2, PSENEN, PSMC5, PSMD10, PSME3, PSMG2, PTCRA, PTEN, PTGFR, PTGIS, PTGS2, PTH, PTK2, PTK2B, PTN, PTPA, PTPN1, PTPN2, PTPN6, PTPRH, PTRH2, PTTG1IP, PUF60, PXT1, PYCARD, PYGL, RABEP1, RABGGTA, RABGGTB, RAC1, RACK1, RAD21, RAD9A, RAF1, RAG1, RALB, RAMP2, RAPGEF2, RAPSN, RARA, RARB, RARG, RASA1, RASGRF2, RASSF2, RASSF3, RASSF5, RASSF6, RASSF7, RB1, RB1CC1, RBCK1, RBM10, RBM25, RBM5, RELA, RELT, REST, RET, RETREG1, RFFL, RFK, RGCC, RGL2, RGN, RHBDD1, RHOA, RHOB, RHOT1, RHOT2, RIPK1, RIPK2, RIPK3, RMDN3, RNF130, RNF144B, RNF152, RNF216, RNF34, RNF41, RNPS1, ROBO1, ROBO2, ROCK1, ROR1, ROR2, ROS1, RPL10, RPL26, RPS27A, RPS27L, RPS3, RPS3A, RPS6, RPS6KA1, RPS6KA2, RPS6KA3, RPS6KB1, RPS7, RPTN, RRAGA, RRAGC, RRM2B, RRN3, RRP1B, RRP8, RSL1D1, RTKN, RTL10, RTN3, RTN4, RXFP2, RYBP, RYK, RYR2, S100A14, S100A8, S100A9, S100B, SAP18, SAP30BP, SARM1, SART1, SATB1, SAV1, SBK2, SCG2, SCIN, SCN2A, SCRIB, SCRT2, SCX, SDF2L1, SDIM1, SELENOK, SELENOS, SEMA3A, SEMA4D, SEMA5A, SEMA6A, SENP1, SERBP1, SERINC3, SERPINB13, SERPINB2, SERPINB9, SERPINE1, SET, SETX, SFN, SFPQ, SFRP1, SFRP2, SFRP4, SFRP5, SGK1, SGK2, SGK3, SGMS1, SGPL1, SGPP1, SH3GLB1, SH3KBP1, SH3RF1, SHARPIN, SHB, SHC1, SHC4, SHF, SHH, SHISA5, SHQ1, SIAH1, SIAH2, SIGMAR1, SIK1, SIN3A, SIRT1, SIRT2, SIRT4, SIRT5, SIVA1, SIX1, SIX3, SIX4, SKIL, SKP2, SLC25A27, SLC25A4, SLC25A5, SLC25A6, SLC30A10, SLC35F6, SLC39A10, SLC40A1, SLC46A2, SLC5A11, SLC5A8, SLC75A1, SLC9A1, SLIT2, SLIT3, SLK, SLTM, SMAD3, SMAD6, SMNDC1, SMO, SMPD1, SNAI1, SNAI2, SNCA, SNCB, SNW1, SOCS2, SOCS3, SOD1, SOD2, SON, SORT1, SOS1, SOS2, SOX10, SOX2, SOX4, SOX7, SOX8, SOX9, SP100, SPDEF, SPG7, SPHK1, SPHK2, SPI1, SPIN2B, SPINK5, SPINK6, SPINK9, SPOP, SPRR1A, SPRR1B, SPRR2A, SPRR2B, SPRR2D, SPRR2E, SPRR2F, SPRR2G, SPRR3, SPRY2, SQSTM1, SRA1, SRC, SRGN, SRPK2, SRPX, SRSF6, SST, SSTR3, ST14, ST18, STAMBP, STAR, STAT1, STAT3, STAT5B, STEAP3, STIL, STING1, STK10, STK11, STK17A, STK17B, STK24, STK25, STK26, STK3, STK39, STK4, STK40, STPG1, STRADA, STRADB, STX4, STXBP1, SUDS3, SULF1, SUPV3L1, SYCE3, SYCP2, SYNGAP1, SYVN1, TAF10, TAF9, TAF9B, TAOK1, TAOK2, TAOK3, TARDBP, TAX1BP1, TBX1, TBX3, TCF7L2, TCHH, TCHP, TCIM, TCL1A, TCP1, TCTN3, TEK, TERT, TEX11, TFAP2A, TFAP2B, TFAP2D, TFAP4, TFDP1, TFDP2, TFPT, TGFB1, TGFB2, TGFB3, TGFBR1, TGFBR2, TGM1, TGM2, TGM5, THBS1, THEM4, THOC1, THOC6, THRA, TIA1, TIAL1, TIAM1, TIAM2, TICAM1, TICAM2, TIE1, TIGAR, TIMM50, TIMP1, TIMP3, TIPE1, TIPE2, TIPE3, TLE1, TLE5, TLR2, TLR3, TLR4, TM2D1, TM7SF3, TMBIM1, TMBIM4, TMBIM6, TMC8, TMEM102, TMEM109, TMEM117, TMEM14A, TMEM161A, TMEM214, TMEM219, TMEM79, TMF1, TMIGD1, TNF, TNFAIP1, TNFAIP3, TNFAIP8, TNFRSF10A, TNFRSF10B, TNFRSF10C, TNFRSF10D, TNFRSF11A, TNFRSF11B, TNFRSF12A, TNFRSF14, TNFRSF18, TNFRSF19, TNFRSF1A, TNFRSF1B, TNFRSF21, TNFRSF25, TNFRSF4, TNFRSF6B, TNFRSF8, TNFRSF9, TNFSF10, TNFSF12, TNFSF14, TNFSF15, TNFSF18, TNFSF8, TNFSF9, TNIK, TNIP2, TNS4, TOMM22, TOP1, TOP2A, TOPAZ1, TOPORS, TOX3, TP53, TP53AIP1, TP53BP2, TP53I3, TP53INP1, TP63, TP73, TPD52L1, TPT1, TPX2, TRADD, TRAF1, TRAF2, TRAF3, TRAF3IP2, TRAF4, TRAF5, TRAF6, TRAF7, TRAIP, TRAP1, TRIAP1, TRIB3, TRIM2, TRIM24, TRIM32, TRIM35, TRIM39, TRIM69, TRIO, TRPM7, TRPV1, TSC2, TSC22D3, TSC22D4, TSLP, TSPO, TWIST1, TWIST2, TXNDC12, TXNDC5, TXNIP, TYRO3, UACA, UBA52, UBB, UBC, UBD, UBE2B, UBE2D3, UBE2K, UBE2M, UBE2V2, UBE2Z, UBE4B, UBQLN1, UCN, UCP2, UFL1, UFM1, UMODL1, UNC13B, UNC5A, UNC5B, UNC5C, UNC5D, UNG, URI1, USP17L1, USP17L2, USP17L24, USP17L3, USP17L5, USP27X, USP28, USP47, USP53, UTP11, UXT, VAV1, VAV2, VAV3, VCP, VDAC1, VDAC2, VDR, VEGFA, VHL, VIL1, VNN1, VPS35, VSTM2L, VTCN1, WDR35, WDR73, WFS1, WNK3, WNT10B, WNT11, WNT3A, WNT4, WNT5A, WNT7A, WNT9A, WRN, WT1, WWOX, XAF1, XBP1, XDH, XIAP, XKR8, XPA, XRCC2, YAP1, YARS1, YBX3, YME1L1, YWHAB, YWHAE, YWHAG, YWHAH, YWHAQ, YWHAZ, ZBTB16, ZC3H12A, ZC3H8, ZC3HC1, ZDHHC16, ZFAND6, ZFP36, ZFP36L1, ZMAT1, ZMAT3, ZMAT4, ZMYND11, ZNF16, ZNF205, ZNF268, ZNF304, ZNF346, ZNF385A, ZNF385B, ZNF385C, ZNF385D, ZNF420, ZNF443, ZNF622, ZNF830, ZPR1, ZSWIM2
